Paper: PMC5110938
Gene lists read by software from the paper's tables and supplementary files (Rummagene). Names were converted to human gene symbols, whatever the organism studied; row order is not kept.

Column: jcbn16-26.nxml--Primer
Caption: in our previous study.(29) The primer sequences used in RT-PCR are presented in Table **1**  Primer sequences used in RT-PCR and real-time RT-PCREC-SODreverseCu,Zn-SODMn-SODHDAC1HDAC2HDAC3HDAC4HDAC5HDAC6HDAC7HDAC8HDAC9HDAC10HDAC1118S rRNA
Genes (13): HDAC1, HDAC10, HDAC11, HDAC2, HDAC3, HDAC4, HDAC5, HDAC6, HDAC7, HDAC8, HDAC9, SOD2, SOD3
